Paper: PMC2633345
Gene lists read by software from the paper's tables and supplementary files (Rummagene). Names were converted to human gene symbols, whatever the organism studied; row order is not kept.

Column: 1471-2407-9-17.nxml--Symbol
Caption: Matching of expression microarray probes to the corresponding copy number microarray probes using a **3**  Putative target genes for tumorigenesis and tumor progression in recurrent copy number changes of the 16 ESFT patients included in the integration analysisHEATR3TRAFD1C1orf131HDGFDDX47GIGYF2C2orf49TMEM63AWDR67GSDMD1GPATCH2WSB2CACNA1CKRT79PPHLN1C1orf107FBXL14ANKRD11HEATR1COG2
Genes (19): HEATR1, WSB2, KRT79, FBXL14, CACNA1C, FSAF1, COG2, TBC1D31, UTP25, HDGF, TSLIG2, TRAFD1, DDX47, PPHLN1, ANKRD11, GIGYF2, TMEM63A, HEATR3, GPATCH2
